Gene lists read by software from the paper's tables and supplementary files (Rummagene). Names were converted to human gene symbols, whatever the organism studied; row order is not kept.

Genes (10): ABCE1, BTBD3, FNIP1, GRSF1, GTF2F1, OSBPL2, PDE5A, TIPIN, TUBGCP6, ZNF677
Column: 13293_2024_588_MOESM3_ESM.xlsx-male_blood-Unnamed_446

Genes (10): EIF3C, GSK3B, LECT2, MACC1, PLEKHJ1, RORA, SLC35A4, WDR47, WDTC1, ZFHX2
Column: 13293_2024_588_MOESM3_ESM.xlsx-male_blood-Unnamed_447

Genes (10): CLIP1, DNAJC16, FAM90A1, HDGF, KLHDC3, MSX2, NOL4, PHLPP2, RHOT2, ZNF169
Column: 13293_2024_588_MOESM3_ESM.xlsx-male_blood-Unnamed_448

Genes (10): ABHD15, HELLS, MPDZ, NPTX2, PDZD2, PRMT6, RSPRY1, SCN2A, TMEM131, ZNF354B
Column: 13293_2024_588_MOESM3_ESM.xlsx-male_blood-Unnamed_449

Genes (10): ANAPC16, ANKRD40, CCL20, GGA2, HMGB3, P2RY11, QRFPR, RNF220, SIGLEC5, ZNF10
Column: 13293_2024_588_MOESM3_ESM.xlsx-male_blood-Unnamed_450

Genes (10): C3orf62, EVA1B, EVL, IL18R1, INTS4, LRIG3, NR4A1, PCDH1, SRSF1, TNRC6B
Column: 13293_2024_588_MOESM3_ESM.xlsx-male_blood-Unnamed_451

Genes (10): ARFGAP1, FAM151B, FOXJ2, FRMD6, GALR2, HNRNPD, PSMC3, SGCB, SNX13, ZBTB47
Column: 13293_2024_588_MOESM3_ESM.xlsx-male_blood-Unnamed_452

Genes (10): ATP11B, HNRNPU, NIPAL3, NR2C2AP, RNF216, SBF1, SGK1, SLAIN1, SOCS2, STK32B
Column: 13293_2024_588_MOESM3_ESM.xlsx-male_blood-Unnamed_453

Genes (10): ALLC, CDK5R1, FAM168A, GTF2H5, HOXA3, MSI2, NAPB, RIMS4, SKI, SLIT1
Column: 13293_2024_588_MOESM3_ESM.xlsx-male_blood-Unnamed_454

Genes (10): AP1S2, HOXB5, ITFG2, LCTL, PRRC2C, SIRPA, SNAI1, SNAPC4, TBC1D20, ZSWIM4
Column: 13293_2024_588_MOESM3_ESM.xlsx-male_blood-Unnamed_455

Genes (9): C6orf141, DHTKD1, IGF2, MBD2, PPFIA1, SEL1L3, SON, ZNF548, ZNF768
Column: 13293_2024_588_MOESM3_ESM.xlsx-male_blood-Unnamed_456

Genes (10): AMOT, ANKRD62, GNG12, HSPB3, IGFBP4, MBTPS1, MTPN, PABPC3, RPRD2, SP100
Column: 13293_2024_588_MOESM3_ESM.xlsx-male_blood-Unnamed_457

Genes (10): AMER1, CAMSAP2, CLN8, FGD4, HRK, IL6ST, LIMD1, SPAST, TAS2R5, TOR1AIP2
Column: 13293_2024_588_MOESM3_ESM.xlsx-male_blood-Unnamed_458

Genes (9): AMPD2, FAM171B, HOXB6, INSR, KALRN, SIK1, SPP1, TARDBP, TRIM11
Column: 13293_2024_588_MOESM3_ESM.xlsx-male_blood-Unnamed_459

Genes (10): FSAF1, HARS2, HIP1R, KIF5B, PABPN1, SPIN2A, SREBF1, TM4SF5, ZNF721, ZNF827
Column: 13293_2024_588_MOESM3_ESM.xlsx-male_blood-Unnamed_460

Genes (10): AMZ1, C19orf25, C20orf144, CBX5, DMWD, KIF5C, PCDH18, PSTPIP2, SRP9, UBR1
Column: 13293_2024_588_MOESM3_ESM.xlsx-male_blood-Unnamed_461

Genes (10): EIF1AY, KPNA4, MOSPD1, NNAT, RPL24, SRPK2, TGDS, TMEM18, TRIM65, TRPV3
Column: 13293_2024_588_MOESM3_ESM.xlsx-male_blood-Unnamed_462

Genes (10): ASPNAT, HNRNPUL2, LAMP1, NELFA, RAB12, RGN, RPRM, STAU1, SUZ12, ZNF488
Column: 13293_2024_588_MOESM3_ESM.xlsx-male_blood-Unnamed_463

Genes (10): CD2AP, EEF1D, ELOVL4, GRIPAP1, HIPK1, INA, LETM1, MCOLN2, TRIM28, UQCR11
Column: 13293_2024_588_MOESM3_ESM.xlsx-male_blood-Unnamed_464

Genes (9): DYRK1B, GSPT2, LIPA, PLXDC1, PNMA1, SMTNL1, STK3, TMED8, ZBTB8B
Column: 13293_2024_588_MOESM3_ESM.xlsx-male_blood-Unnamed_465

Genes (10): CEP15, EXO1, HSPE1-MOB4, HYLS1, IFIT5, LAMB2, LOXL2, LRRN2, SUPT5H, TSLIG3B
Column: 13293_2024_588_MOESM3_ESM.xlsx-male_blood-Unnamed_466

Genes (10): CBY1, HEXIM1, LSAMP, PRR14L, PTGR3, REPS2, RPS4X, SGO1, SORCS2, TACC1
Column: 13293_2024_588_MOESM3_ESM.xlsx-male_blood-Unnamed_467

Genes (10): ARMC8, IRS4, MRNIP, RBM12B, SLC16A7, SLC2A1, SMAD7, TCF4, ZNF492, ZNF549
Column: 13293_2024_588_MOESM3_ESM.xlsx-male_blood-Unnamed_468

Genes (10): ASPM, IFT22, KBTBD2, MAP1B, NUDT19, SRCAP, TCF3, VCPKMT, XPR1, ZDBF2
Column: 13293_2024_588_MOESM3_ESM.xlsx-male_blood-Unnamed_469

Genes (10): DDX55, HECTD4, MAZ, MIGA1, NOLC1, OSBPL3, SLC25A53, SURF6, TIMP1, ZNF704
Column: 13293_2024_588_MOESM3_ESM.xlsx-male_blood-Unnamed_470

Genes (10): AKAP10, ANKRD17, ASL, C11orf98, DLG5, EOGT, GPR137B, KIZ, MKI67, PPP4R4
Column: 13293_2024_588_MOESM3_ESM.xlsx-male_blood-Unnamed_471

Genes (10): ALDH1L1, CSTB, DCP1A, DCPH1, DHRS3, GIGYF2, MYO1B, TNFAIP3, TUSC1, ZNF253
Column: 13293_2024_588_MOESM3_ESM.xlsx-male_blood-Unnamed_472

Genes (10): C14orf39, FBXL3, GIPR, GPR37L1, MYLK, PLPP3, RTN1, TBL2, TPP2, ZNF280B
Column: 13293_2024_588_MOESM3_ESM.xlsx-male_blood-Unnamed_473

Genes (10): AFF4, GRK3, ITSN1, MARCHF8, NBN, NDUFS7, NREP, TPT1, WFDC1, ZC3H7A
Column: 13293_2024_588_MOESM3_ESM.xlsx-male_blood-Unnamed_474

Genes (10): DIMT1, KIF7, MED15, MRE11, NUCLEOLIN, PLAAT3, RAB18, SV2A, TRIO, UBE4A
Column: 13293_2024_588_MOESM3_ESM.xlsx-male_blood-Unnamed_475

Genes (10): ATN1, CERS1, DENND4B, LONP1, MAT2B, NDUFA5, PCNX2, PKD1, TARS1, TSNAX
Column: 13293_2024_588_MOESM3_ESM.xlsx-male_blood-Unnamed_476

Genes (10): CIC, EIPR1, GRK6, MRM3, MYLIP, NFATC3, SERF1A, SLC4A7, TFIP11, TSPYL1
Column: 13293_2024_588_MOESM3_ESM.xlsx-male_blood-Unnamed_477

Genes (10): ABT1, ARFGEF3, ATN1, CHP2, IBA57, MARCHF9, NFE2L2, PLCB1, TBPL1, UBE2B
Column: 13293_2024_588_MOESM3_ESM.xlsx-male_blood-Unnamed_478

Genes (9): KRIT1, MFAP3L, NELFB, NPTX1, NRBP1, POLR1C, TIGAR, TTC31, UGCG
Column: 13293_2024_588_MOESM3_ESM.xlsx-male_blood-Unnamed_479

Genes (9): BAZ2B, EBF2, MYADM, SENP3, SLC11A2, SSBP4, TIMM29, TP53I3, UNG
Column: 13293_2024_588_MOESM3_ESM.xlsx-male_blood-Unnamed_480

Genes (8): CANX, CELF1, DEPTOR, NTRK2, PREPL, RRM2B, ST8SIA3, UTRN
Column: 13293_2024_588_MOESM3_ESM.xlsx-male_blood-Unnamed_481

Genes (8): FBXO43, IL21R, LONRF3, LRRK1, MAGEC2, NUMA1, NUP155, WNT5A
Column: 13293_2024_588_MOESM3_ESM.xlsx-male_blood-Unnamed_482

Genes (9): MINDY1, MRPS16, OAZ1, PHYH, PJA1, PPM1F, WDR5, ZFHX4, ZNF711
Column: 13293_2024_588_MOESM3_ESM.xlsx-male_blood-Unnamed_483

Genes (9): ELOC, GLOD4, LRRC31, ORC5, STRN4, TTLL4, UBA52, ZC3H7B, ZNF23
Column: 13293_2024_588_MOESM3_ESM.xlsx-male_blood-Unnamed_484

Genes (9): ALDH1L2, KARS1, MAPK8IP3, OTUB1, PEBP1, SH3GLB1, SLC25A44, ZCCHC4, ZNF37A
Column: 13293_2024_588_MOESM3_ESM.xlsx-male_blood-Unnamed_485

Genes (9): BZW1, FURIN, GPATCH2L, ITPRIPL2, RSKR, TMEM80, UBTD1, VEZF1, ZDHHC3
Column: 13293_2024_588_MOESM3_ESM.xlsx-male_blood-Unnamed_486

Genes (9): AOPEP, ARL14, EFEMP1, FAM13B, PAFAH1B1, POMT1, TMLHE, ULK2, ZNF180
Column: 13293_2024_588_MOESM3_ESM.xlsx-male_blood-Unnamed_487

Genes (9): ARMC9, DOCK4, FOXJ2, OCIAD1, SCG2, SERPINE1, SLC26A6, UBR5, YAE1
Column: 13293_2024_588_MOESM3_ESM.xlsx-male_blood-Unnamed_488

Genes (9): MARCHF7, PAK2, PCDHGA5, REEP5, SLK, SMAP1, SUCO, TTC39A, ZBTB46
Column: 13293_2024_588_MOESM3_ESM.xlsx-male_blood-Unnamed_489

Genes (9): NUP42, PAK3, PHACTR2, PPP1R37, SLC39A7, THUMPD2, UBE2J1, XRCC3, ZNF629
Column: 13293_2024_588_MOESM3_ESM.xlsx-male_blood-Unnamed_490

Genes (9): HM13, MESD, NAA60, PBX1, PCP4L1, PEX5L, RASSF2, TFPI2, YLPM1
Column: 13293_2024_588_MOESM3_ESM.xlsx-male_blood-Unnamed_491

Genes (9): ACSBG2, CUL5, CYRIB, KIAA0232, PCDHGC3, PIK3R3, STRN3, TENT5A, TMEM63C
Column: 13293_2024_588_MOESM3_ESM.xlsx-male_blood-Unnamed_492

Genes (9): ADCY8, CRTC1, JPH2, KRTAP1-3, NRIP1, PCDH7, PSME3IP1, RSF1, TBC1D5
Column: 13293_2024_588_MOESM3_ESM.xlsx-male_blood-Unnamed_493

Genes (9): FAM241A, HILPDA, NAPB, PCDH9, RAB33B, RIMS3, SIX4, SRPX, THTPA
Column: 13293_2024_588_MOESM3_ESM.xlsx-male_blood-Unnamed_494

Genes (9): ANGPTL6, PABPC4L, PDHB, RGS5, RUSF1, SERTAD2, TMEM129, ZFYVE1, ZSWIM9
Column: 13293_2024_588_MOESM3_ESM.xlsx-male_blood-Unnamed_495

Genes (9): ENC1, HOXB4, LTBP3, ORAI2, PELO, PEX13, SCRN1, SEPTIN14, TTLL2
Column: 13293_2024_588_MOESM3_ESM.xlsx-male_blood-Unnamed_496

Genes (9): C21orf91, CGGBP1, ELMOD3, H2BC11, KRTAP1-5, LTBP3, PGR, TSC22D2, ZNF768
Column: 13293_2024_588_MOESM3_ESM.xlsx-male_blood-Unnamed_497

Genes (9): HDAC11, MADD, PALM2AKAP2, PKM, POSTN, SFXN3, SPATA2, SSH1, STARD3NL
Column: 13293_2024_588_MOESM3_ESM.xlsx-male_blood-Unnamed_498

Genes (8): ANLN, FZR1, HES4, ISG20L2, PLAGL2, TMEFF1, TMEM222, TOX4
Column: 13293_2024_588_MOESM3_ESM.xlsx-male_blood-Unnamed_499

Genes (8): EIF3A, GLYCTK, KLHL21, PMAIP1, SPATC1L, SYDE2, XRN1, ZCCHC7
Column: 13293_2024_588_MOESM3_ESM.xlsx-male_blood-Unnamed_500

Genes (9): CHCHD5, EIF4G3, G3BP2, INTS9, LIPT2, MAF1, PRRX1, TRMT13, ZNF487
Column: 13293_2024_588_MOESM3_ESM.xlsx-male_blood-Unnamed_501

Genes (8): ETV3, HELZ, HMGCLL1, NRP1, POLG, TMEM107, ZDHHC16, ZNF566
Column: 13293_2024_588_MOESM3_ESM.xlsx-male_blood-Unnamed_502

Genes (8): BRSK1, COXFA4L3, CRLS1, DLL1, GMPS, GPSM1, POLR2B, WDR1
Column: 13293_2024_588_MOESM3_ESM.xlsx-male_blood-Unnamed_503

Genes (9): KDM5C, KISS1R, MVP, OTUD4, POLR2C, RAB11FIP2, SH2B1, SYNJ1, ZNF514
Column: 13293_2024_588_MOESM3_ESM.xlsx-male_blood-Unnamed_504

Genes (9): BTG2, FUBP1, NR1D2, PCDH10, PEDS1, POU2F1, SLCO5A1, TRIM51, ZNF562
Column: 13293_2024_588_MOESM3_ESM.xlsx-male_blood-Unnamed_505

Genes (9): ABHD14B, EWSR1, HOXD10, MAP6, MBD2, MTMR10, POU3F2, SMC4, ZNF580
Column: 13293_2024_588_MOESM3_ESM.xlsx-male_blood-Unnamed_506

Genes (9): ANKRD33B, ATP9A, FUBP3, PHF5A, PPL, SFPQ, SLC25A36, TRIM41, VARS2
Column: 13293_2024_588_MOESM3_ESM.xlsx-male_blood-Unnamed_507

Genes (9): ARHGAP33, FYCO1, LENG8, LRPPRC, LTB4R2, PPM1A, SLC16A6, TIGD5, VPS13D
Column: 13293_2024_588_MOESM3_ESM.xlsx-male_blood-Unnamed_508

Genes (9): AP5B1, ATG16L1, CREBL2, DGKI, IDI2, PBRM1, PPP2R1B, TRAP1, UBXN6
Column: 13293_2024_588_MOESM3_ESM.xlsx-male_blood-Unnamed_509

Genes (9): ARL8B, BANP, BCL2L11, CEBPZ, PPP2R5C, TEX261, TSPYL5, VAPA, VAPB
Column: 13293_2024_588_MOESM3_ESM.xlsx-male_blood-Unnamed_510

Genes (9): CCPG1, DHX9, DICER1, EML2, LHFPL2, MFN1, PCMTD2, PRKAR1A, TRIM11
Column: 13293_2024_588_MOESM3_ESM.xlsx-male_blood-Unnamed_511

Genes (9): BET1, CKB, LENG8, NUDCD2, PHF10, PRKCA, RPS6KA5, TNFRSF8, VIM
Column: 13293_2024_588_MOESM3_ESM.xlsx-male_blood-Unnamed_512

Genes (9): CLPTM1, ELK4, PSAP, RAF1, RGS19, SLC25A48, TSGA13, UBE2W, UBE4A
Column: 13293_2024_588_MOESM3_ESM.xlsx-male_blood-Unnamed_513

Genes (9): ABHD10, DHX9, HLA-DRB1, INPPL1, PTPN14, QKI, RPL39L, ZNF267, ZSCAN29
Column: 13293_2024_588_MOESM3_ESM.xlsx-male_blood-Unnamed_514

Genes (9): BAG5, CCNO, CSNK1E, LIF, PBX2, PXN, RC3H1, TMEM203, YOD1
Column: 13293_2024_588_MOESM3_ESM.xlsx-male_blood-Unnamed_515

Genes (9): AKAP12, CCDC117, CNOT11, EXOSC6, FUT4, PITX1, RAB2A, REST, TRIM22
Column: 13293_2024_588_MOESM3_ESM.xlsx-male_blood-Unnamed_516

Genes (9): B3GALT6, GDA, KLC3, KLF2, PBX2, PPIF, RAD51D, UPF1, ZCCHC8
Column: 13293_2024_588_MOESM3_ESM.xlsx-male_blood-Unnamed_517

Genes (9): CCND2, CPXM2, CTR9, FASN, NDRG1, PPP1R8, RASA2, RSPH1, THUMPD1
Column: 13293_2024_588_MOESM3_ESM.xlsx-male_blood-Unnamed_518

Genes (9): BCAR3, DTL, OSCAR, RNF216, RORA, SECISBP2L, SEMA3F, ST3GAL6, TMEM127
Column: 13293_2024_588_MOESM3_ESM.xlsx-male_blood-Unnamed_519

Genes (9): AKT2, ARHGAP32, CD2BP2, COX11, MCM3AP, RPA2, RUFY2, SKIDA1, WIPF2
Column: 13293_2024_588_MOESM3_ESM.xlsx-male_blood-Unnamed_520

Genes (9): ARHGAP35, BTAF1, CKAP5, ERF, NDUFV1, RREB1, SHANK2, TRIM38, TTC17
Column: 13293_2024_588_MOESM3_ESM.xlsx-male_blood-Unnamed_521

Genes (9): AMPD2, ARHGAP11A, KLHL20, NBEAL2, PCDHGA1, SCO1, SLC9A6, SORT1, TMEM132D
Column: 13293_2024_588_MOESM3_ESM.xlsx-male_blood-Unnamed_522

Genes (8): ATOSA, CREB3, DAD1, FASN, RAB7A, SCD, ZBTB24, ZFP90
Column: 13293_2024_588_MOESM3_ESM.xlsx-male_blood-Unnamed_523

Genes (9): C5orf15, CCBE1, CDCA4, IPO7, PABPN1, RPL8, SART1, SCN2A, ZC3H11A
Column: 13293_2024_588_MOESM3_ESM.xlsx-male_blood-Unnamed_524

Genes (9): AKT1, CCNL1, HCFC1, IL17D, PDLIM5, SEL1L, SLC33A2, TXNL1, ZBED4
Column: 13293_2024_588_MOESM3_ESM.xlsx-male_blood-Unnamed_525

Genes (9): ARNT2, ERRFI1, MLF2, PATE1, PPIG, RASL10A, RPS14, SLC17A7, SLC3A2
Column: 13293_2024_588_MOESM3_ESM.xlsx-male_blood-Unnamed_526

Genes (9): FGFBP1, HS3ST1, PANK1, PELI1, RAD51AP1, SLC5A3, SYCN, TAF11, WNK1
Column: 13293_2024_588_MOESM3_ESM.xlsx-male_blood-Unnamed_527

Genes (9): CELF2, ELAVL1, GPC6, SLC23A2, SMARCC1, ZBTB33, ZBTB48, ZNF248, ZNF675
Column: 13293_2024_588_MOESM3_ESM.xlsx-male_blood-Unnamed_528

Genes (9): FDXACB1, HCFC1, NFAT5, RPS21, SH2B3, SMARCD2, SPRYD7, STK25, TNK2
Column: 13293_2024_588_MOESM3_ESM.xlsx-male_blood-Unnamed_529

Genes (9): ABCC5, CALD1, CAPN15, FOSL1, HEXIM1, MAVS, PRELID2, TCEAL2, TCFL5
Column: 13293_2024_588_MOESM3_ESM.xlsx-male_blood-Unnamed_530

Genes (9): CALR, CCDC126, HUWE1, JRK, MIB1, NES, PIGK, RBBP6, SON
Column: 13293_2024_588_MOESM3_ESM.xlsx-male_blood-Unnamed_531

Genes (9): ATP9A, CAMK2G, CMBL, HBS1L, KLHL42, PILRB, RAD50, SOX12, SPTAN1
Column: 13293_2024_588_MOESM3_ESM.xlsx-male_blood-Unnamed_532

Genes (9): ACTR2, ANKHD1-EIF4EBP3, ARIH1, CENPB, OLIG1, SLC17A3, SRF, TAOK1, ZIC2
Column: 13293_2024_588_MOESM3_ESM.xlsx-male_blood-Unnamed_533

Genes (9): CNTFR, NISCH, OPTN, SAP18, SHROOM3, SSR1, STARD4, WASF3, ZBED6
Column: 13293_2024_588_MOESM3_ESM.xlsx-male_blood-Unnamed_534

Genes (9): ATRN, COL4A5, MYH10, NAMPT, NUP58, PHF12, PPARGC1A, SCAP, SS18
Column: 13293_2024_588_MOESM3_ESM.xlsx-male_blood-Unnamed_535

Genes (9): CNOT6L, CSNK1D, ELOVL4, FARP1, MAN1A2, MAPK8IP2, PROSER3, RRAGD, SLC30A9
Column: 13293_2024_588_MOESM3_ESM.xlsx-male_blood-Unnamed_536

Genes (9): COPS8, DYNC1H1, EFL1, ELOVL5, HTRA2, RBM6, SLC22A12, STK11, TIMM44
Column: 13293_2024_588_MOESM3_ESM.xlsx-male_blood-Unnamed_537

Genes (9): BAZ2A, DUSP6, FAM217B, KDELR1, SCLT1, SLC2A1, STRN, ZFTA, ZNF267
Column: 13293_2024_588_MOESM3_ESM.xlsx-male_blood-Unnamed_538

Genes (9): EEF2, KHDRBS1, KSR1, NPM3, PTPA, RBM26, SERINC3, STX3, ZNF18
Column: 13293_2024_588_MOESM3_ESM.xlsx-male_blood-Unnamed_539

Genes (9): ARHGEF17, CITED2, EFHB, EIF2S1, HSPA8, NCAPG, PNRC1, RITA1, STXBP3
Column: 13293_2024_588_MOESM3_ESM.xlsx-male_blood-Unnamed_540

Genes (9): CCDC12, DLC1, EIF4G1, FARP2, JADE2, LMO4, SUPV3L1, TMED2, ZMAT3
Column: 13293_2024_588_MOESM3_ESM.xlsx-male_blood-Unnamed_541

Genes (9): CCDC138, CTTN, DENND4B, LILRB5, MED22, PALS1, PRRC2B, SEC23B, SYN2
Column: 13293_2024_588_MOESM3_ESM.xlsx-male_blood-Unnamed_542

Genes (9): FNDC3B, GLIPR1, IPO7, MLLT6, NLRP11, SETD2, SLC29A1, SUV39H1, WDTC1
Column: 13293_2024_588_MOESM3_ESM.xlsx-male_blood-Unnamed_543

Genes (9): COBL, ERLIN1, GABBR1, KLK11, RMND5A, SUSD6, TAF6, UBL4A, ZNF501
Column: 13293_2024_588_MOESM3_ESM.xlsx-male_blood-Unnamed_544

Genes (9): CABP4, GNB3, LHX3, MTURN, RAB31, RFX7, TBC1D10B, TGOLN2, TMBIM6
Column: 13293_2024_588_MOESM3_ESM.xlsx-male_blood-Unnamed_545

Genes (9): CROCC, HNRNPA2B1, KDM5B, MRPL30, NATD1, SOWAHC, THRA, TPPP, ZBTB7A
Column: 13293_2024_588_MOESM3_ESM.xlsx-male_blood-Unnamed_546

Genes (9): ADGRD1, BTN2A1, C1RL, DDIT4L, DHX34, HNRNPH1, SUGT1, THY1, ZBTB10
Column: 13293_2024_588_MOESM3_ESM.xlsx-male_blood-Unnamed_547

Genes (9): ACACA, FRMPD4, HNRNPU, IL24, LRRC25, MIS12, PTPRT, TDP2, TIAM1
Column: 13293_2024_588_MOESM3_ESM.xlsx-male_blood-Unnamed_548

Genes (9): APLN, DNAJB1, ERLIN2, MOB3C, NRDC, NUDT21, PANK3, TPR, TRAK2
Column: 13293_2024_588_MOESM3_ESM.xlsx-male_blood-Unnamed_549

Genes (9): ADAMTS6, ANGEL1, IFNGR2, PLEKHF2, PTOV1, RACK1, SLC25A43, TPPP, TSPYL1
Column: 13293_2024_588_MOESM3_ESM.xlsx-male_blood-Unnamed_550

Genes (9): ASXL1, CIT, FASTKD1, IGF1R, MED29, SMIM29, SPATA2L, TTC1, WDR6
Column: 13293_2024_588_MOESM3_ESM.xlsx-male_blood-Unnamed_551

Genes (9): ALKBH5, CCDC32, FOXK2, IRAK3, RNF24, TXNRD1, ZBTB7A, ZSCAN29, ZYG11B
Column: 13293_2024_588_MOESM3_ESM.xlsx-male_blood-Unnamed_552

Genes (9): ARK2C, DDX47, IGFLR1, INCENP, MGLL, PNKP, PNMA8A, PNRC2, UCHL3
Column: 13293_2024_588_MOESM3_ESM.xlsx-male_blood-Unnamed_553

Genes (8): ABCF3, GABARAPL2, GSTCD, KIF5B, PRORP, RNF44, UGCG, ZNF3
Column: 13293_2024_588_MOESM3_ESM.xlsx-male_blood-Unnamed_554

Genes (9): BTBD3, CC2D1A, CCDC93, ELP1, ITGA11, L1CAM, SCFD2, YY1, ZNF614
Column: 13293_2024_588_MOESM3_ESM.xlsx-male_blood-Unnamed_555

Genes (9): C14orf119, DHX30, FBXO11, LETM1, PPP1R37, RNF44, SDE2, SEPTIN3, YWHAG
Column: 13293_2024_588_MOESM3_ESM.xlsx-male_blood-Unnamed_556

Genes (9): BTBD3, CHD9, DAND5, HABP4, INPP5E, SAMD4B, SMAD3, TRIR, ZBTB14
Column: 13293_2024_588_MOESM3_ESM.xlsx-male_blood-Unnamed_557

Genes (9): ARFGAP1, EDEM3, MAPT, MTA3, NCBP2, RTL10, SEPHS1, ZNF12, ZNF585A
Column: 13293_2024_588_MOESM3_ESM.xlsx-male_blood-Unnamed_558

Genes (9): CCT5, DIPK1B, DKK1, KLHL15, MAZ, NUP133, PHRF1, SLC10A4, ZNF35
Column: 13293_2024_588_MOESM3_ESM.xlsx-male_blood-Unnamed_559

Genes (9): CCDC89, DDHD1, KDM2A, LRATD2, NASP, SLC38A7, SPEN, VEZF1, ZBTB26
Column: 13293_2024_588_MOESM3_ESM.xlsx-male_blood-Unnamed_560

Genes (8): CSDE1, DRG1, IFT38, SDK1, SETD7, STK38L, TMEM39A, ZNF574
Column: 13293_2024_588_MOESM3_ESM.xlsx-male_blood-Unnamed_561

Genes (8): C9orf43, GPCPD1, PCYT1A, PHF23, PPRC1, PRRC2A, SLC25A32, SPEN
Column: 13293_2024_588_MOESM3_ESM.xlsx-male_blood-Unnamed_562

Genes (8): ERC1, GPR63, KMT2D, NCLN, PHLPP2, POLG, TANGO2, UBTD1
Column: 13293_2024_588_MOESM3_ESM.xlsx-male_blood-Unnamed_563

Genes (8): AKAP1, C1orf21, FNBP1, KIF1B, POLR2H, PRR12, USP43, ZNF703
Column: 13293_2024_588_MOESM3_ESM.xlsx-male_blood-Unnamed_564

Genes (8): ACAP3, NMNAT2, NRIP1, NYAP2, POU2F1, SBSPON, TNRC6B, TSPAN14
Column: 13293_2024_588_MOESM3_ESM.xlsx-male_blood-Unnamed_565

Genes (8): ARID1A, CLPTM1L, HMCN1, MAPK1, SLAMF7, WDR43, ZNF423, ZNF791
Column: 13293_2024_588_MOESM3_ESM.xlsx-male_blood-Unnamed_566

Genes (8): CECR2, CERS1, GPR26, PICALM, PTGFRN, SNX13, UTP15, ZCCHC14
Column: 13293_2024_588_MOESM3_ESM.xlsx-male_blood-Unnamed_567

Genes (8): AXIN1, CTC1, FAM120A, GPD1L, NAP1L5, PTMA, ZMIZ2, ZNF644
Column: 13293_2024_588_MOESM3_ESM.xlsx-male_blood-Unnamed_568

Genes (8): CHD6, CUL1, DIP2A, ISG20L2, L3MBTL4, PRRC2C, RAD1, ZBTB45
Column: 13293_2024_588_MOESM3_ESM.xlsx-male_blood-Unnamed_569

Genes (8): LARP4B, PHF6, RALGDS, SLCO6A1, SORBS2, SYNE2, TRIM41, ZRANB3
Column: 13293_2024_588_MOESM3_ESM.xlsx-male_blood-Unnamed_570

Genes (8): CDC42BPA, ING5, LCOR, LENG8, RCN2, TRIML2, VPS13A, ZC3H4
Column: 13293_2024_588_MOESM3_ESM.xlsx-male_blood-Unnamed_571

Genes (8): ANKRD28, ATAD1, CAMSAP2, EGLN2, PPM1D, RFX6, RPL28, SMIM3
Column: 13293_2024_588_MOESM3_ESM.xlsx-male_blood-Unnamed_572

Genes (8): CCDC97, EPHX4, FYRD1, NCAPD3, OTUD3, PANK1, PPFIA2, RPL31
Column: 13293_2024_588_MOESM3_ESM.xlsx-male_blood-Unnamed_573

Genes (8): BICD2, DGKD, EAF1, KSR2, SASH1, SMYD4, SRSF3, TRIM11
Column: 13293_2024_588_MOESM3_ESM.xlsx-male_blood-Unnamed_574

Genes (8): AGPS, KIF13B, SNRNP70, U2SURP, ZC3H12C, ZCCHC12, ZNF431, ZSCAN20
Column: 13293_2024_588_MOESM3_ESM.xlsx-male_blood-Unnamed_575

Genes (8): C1orf162, CCDC127, LARP1, MACIR, SRPK2, STC2, TTC5, WDR7
Column: 13293_2024_588_MOESM3_ESM.xlsx-male_blood-Unnamed_576

Genes (8): CDK13, HIGD2A, MLX, SRGAP2, TCERG1L, TICRR, UBR4, WDR90
Column: 13293_2024_588_MOESM3_ESM.xlsx-male_blood-Unnamed_577

Genes (8): ALDH4A1, MCFD2, MMGT1, MT1E, ORMDL3, SRGAP2, TARDBP, TMBIM6
Column: 13293_2024_588_MOESM3_ESM.xlsx-male_blood-Unnamed_578

Genes (8): ERI1, FRAT2, PHF3, PRR18, RNF152, STX16, TRIM11, XPO1
Column: 13293_2024_588_MOESM3_ESM.xlsx-male_blood-Unnamed_579

Genes (8): ANGEL2, EMC10, MOB3C, MOGS, PEA15, SAPCD2, SIRT4, TMEM50A
Column: 13293_2024_588_MOESM3_ESM.xlsx-male_blood-Unnamed_580

Genes (8): BRD3, CORO1C, EID2B, NXPE3, RAB11A, RGS9BP, RYBP, ZNF616
Column: 13293_2024_588_MOESM3_ESM.xlsx-male_blood-Unnamed_581

Genes (8): ACAP1, CBX6, CCDC71L, MTDH, NRP1, PLXNB2, PTP4A2, RTN4RL1
Column: 13293_2024_588_MOESM3_ESM.xlsx-male_blood-Unnamed_582

Genes (8): ASPNAT, CBX5, GABARAPL1, KANK4, KMT2D, PER2, RPL36, UBTD2
Column: 13293_2024_588_MOESM3_ESM.xlsx-male_blood-Unnamed_583

Genes (8): ANP32A, DNAH2, PISD, QPRT, SPAG9, TMEM119, ZNF561, ZNF714
Column: 13293_2024_588_MOESM3_ESM.xlsx-male_blood-Unnamed_584

Genes (7): DNPEP, FNIP1, GANAB, HECTD1, SEC22C, TAF15, ZNF227
Column: 13293_2024_588_MOESM3_ESM.xlsx-male_blood-Unnamed_585

Genes (8): CCDC28A, ERI2, ERICH1, GABARAPL1, GANAB, MAN2C1, SLC16A6, USP9X
Column: 13293_2024_588_MOESM3_ESM.xlsx-male_blood-Unnamed_586

Genes (8): AQP12A, COX7A2L, EEF1D, NOL11, RPS9, SFT2D1, TEAD2, TMEM245
Column: 13293_2024_588_MOESM3_ESM.xlsx-male_blood-Unnamed_587

Genes (8): CNTNAP1, IRS4, LRR1, MYL9, NACA2, SCAF11, SIN3A, TTLL1
Column: 13293_2024_588_MOESM3_ESM.xlsx-male_blood-Unnamed_588

Genes (8): COPS3, DEDD, FRMD6, GRIN2B, IBTK, MOB4, NANOS1, NBEAL2
Column: 13293_2024_588_MOESM3_ESM.xlsx-male_blood-Unnamed_589

Genes (8): ANAPC13, CCDC80, DUS2, EIF3B, GLCE, MFHAS1, SOCS4, TUT1
Column: 13293_2024_588_MOESM3_ESM.xlsx-male_blood-Unnamed_590

Genes (8): CD109, COX7A2L, DCAF12, DYNLL2, MAPKAPK2, RAB11FIP5, RUVBL2, ZNF784
Column: 13293_2024_588_MOESM3_ESM.xlsx-male_blood-Unnamed_591

Genes (8): COPE, GNL3, MAPKAPK2, NEK7, RAB29, RASL11A, RNF19A, SRSF11
Column: 13293_2024_588_MOESM3_ESM.xlsx-male_blood-Unnamed_592

Genes (8): DCAF1, GTF3C5, NOXA1, PLEK2, SIN3A, SPAG17, SRSF11, STK35
Column: 13293_2024_588_MOESM3_ESM.xlsx-male_blood-Unnamed_593

Genes (8): GTF3C3, MYOF, PILRB, PRELID3B, SAMD8, SLC25A34, SNED1, TRIP12
Column: 13293_2024_588_MOESM3_ESM.xlsx-male_blood-Unnamed_594

Genes (8): CNOT9, ERICH3, GTF3C5, HBP1, IPCEF1, PPM1L, QKI, ZC3H12D
Column: 13293_2024_588_MOESM3_ESM.xlsx-male_blood-Unnamed_595

Genes (8): APOA4, GLCE, NPEPPS, NPTN, RNF38, RPL23, TUBGCP5, ZNF316
Column: 13293_2024_588_MOESM3_ESM.xlsx-male_blood-Unnamed_596

Genes (8): FAM91A1, MLLT6, NTN1, PPP4R3B, RIBC2, RPS19, SCAMP1, TSPAN13
Column: 13293_2024_588_MOESM3_ESM.xlsx-male_blood-Unnamed_597

Genes (8): AKAP7, BEX3, BRPF3, CAMSAP1, GAPDHS, NUDT22, SRPRA, TECR
Column: 13293_2024_588_MOESM3_ESM.xlsx-male_blood-Unnamed_598

Genes (8): EEF1D, KMT2B, NUPR1, PRUNE2, SLF2, TMEM59, VPS4B, ZNF638
Column: 13293_2024_588_MOESM3_ESM.xlsx-male_blood-Unnamed_599

Genes (8): DRC12, HACD3, JADE2, MPDU1, PPM1F, PPP1R14B, PPTC7, RABGEF1
Column: 13293_2024_588_MOESM3_ESM.xlsx-male_blood-Unnamed_600

Genes (8): ABHD3, ATP6V1G1, DESI1, DNASE1L2, EIF5B, GCN1, MYOF, NIFK
Column: 13293_2024_588_MOESM3_ESM.xlsx-male_blood-Unnamed_601

Genes (8): BAHCC1, CKAP2, COX7A1, ERO1A, MRPS18B, RBM39, SLC25A44, ZFC3H1
Column: 13293_2024_588_MOESM3_ESM.xlsx-male_blood-Unnamed_602

Genes (8): EDEM1, GABRR2, NCOR2, NOB1, PABPC1, RAB12, SUSD6, TMEM250
Column: 13293_2024_588_MOESM3_ESM.xlsx-male_blood-Unnamed_603

Genes (8): ANKRD36C, HACD3, HIPK2, IGFBP6, NUP155, PUM1, RNF11, VMA21
Column: 13293_2024_588_MOESM3_ESM.xlsx-male_blood-Unnamed_604

Genes (8): ANKRD1, CEMIP, LAG3, MYLIP, PNMA8B, SEC24C, SLC36A1, TBKBP1
Column: 13293_2024_588_MOESM3_ESM.xlsx-male_blood-Unnamed_605

Genes (8): COQ8A, FOXK1, JPT2, MORF4L2, RNF40, TAF5L, TMOD2, TULP1
Column: 13293_2024_588_MOESM3_ESM.xlsx-male_blood-Unnamed_606

Genes (8): DIPK1B, EIF5B, HSPB7, RICTOR, SLC7A4, SPATA2, TMEM268, TXNDC12
Column: 13293_2024_588_MOESM3_ESM.xlsx-male_blood-Unnamed_607

Genes (7): BRPF3, CEMIP2, KCTD3, MED25, TELO2, UBE3C, UBN2
Column: 13293_2024_588_MOESM3_ESM.xlsx-male_blood-Unnamed_608

Genes (7): ACP6, ARFRP1, CNEP1R1, LRRC23, PRELID1, RADX, RAPGEF2
Column: 13293_2024_588_MOESM3_ESM.xlsx-male_blood-Unnamed_609

Genes (7): BOD1L1, COA4, CRYBB1, LHFPL2, MESD, RAB30, USP34
Column: 13293_2024_588_MOESM3_ESM.xlsx-male_blood-Unnamed_610

Genes (7): EOGT, FAM8A1, HYOU1, JCAD, MLEC, SRMS, UTP20
Column: 13293_2024_588_MOESM3_ESM.xlsx-male_blood-Unnamed_611

Genes (7): ARMH3, B9D2, GIT1, NOP56, REV1, SNX17, ZNF678
Column: 13293_2024_588_MOESM3_ESM.xlsx-male_blood-Unnamed_612

Genes (7): CTDSPL2, GLRX3, H3C1, IST1, NUP43, SLC27A6, TAS2R3
Column: 13293_2024_588_MOESM3_ESM.xlsx-male_blood-Unnamed_613

Genes (6): EFCAB14, PGRMC1, PTAR1, RAB14, TAS2R4, YPEL1
Column: 13293_2024_588_MOESM3_ESM.xlsx-male_blood-Unnamed_614

Genes (6): ARMCX2, ARMCX3, CEP85L, ERP29, RPS4Y1, UBN1
Column: 13293_2024_588_MOESM3_ESM.xlsx-male_blood-Unnamed_615

Genes (6): CEP350, CPSF3, HBZ, LIN28B, PSMC3IP, YWHAQ
Column: 13293_2024_588_MOESM3_ESM.xlsx-male_blood-Unnamed_616

Genes (6): AREL1, GMPPA, KDELR2, RBM12B, SSTR4, TERF2IP
Column: 13293_2024_588_MOESM3_ESM.xlsx-male_blood-Unnamed_617

Genes (6): ATF7, BTBD16, CCDC88C, MIOS, SNX12, UBAP2L
Column: 13293_2024_588_MOESM3_ESM.xlsx-male_blood-Unnamed_618

Genes (6): ADAMTS5, CD80, CRYGB, KLHL21, NDFIP2, PDZRN4
Column: 13293_2024_588_MOESM3_ESM.xlsx-male_blood-Unnamed_619

Genes (6): DPEP1, EFEMP2, G3BP2, HNRNPUL1, RBM27, TMEM106B
Column: 13293_2024_588_MOESM3_ESM.xlsx-male_blood-Unnamed_620

Genes (6): DHH, FAM20B, RNH1, TCIRG1, WDR6, ZRANB1
Column: 13293_2024_588_MOESM3_ESM.xlsx-male_blood-Unnamed_621

Genes (6): ARL5C, ATXN2L, CDON, NCAPD2, TRIM44, ZNF585B
Column: 13293_2024_588_MOESM3_ESM.xlsx-male_blood-Unnamed_622

Genes (6): CPEB3, GOLT1B, GZMA, MTR, TMEM132A, TNFSF15
Column: 13293_2024_588_MOESM3_ESM.xlsx-male_blood-Unnamed_623

Genes (6): GM2A, LIMCH1, MED13, PSKH2, TMEM45A, ZBTB7B
Column: 13293_2024_588_MOESM3_ESM.xlsx-male_blood-Unnamed_624

Genes (6): GOSR1, IMP3, LY96, RCE1, SPEN, TXNDC12
Column: 13293_2024_588_MOESM3_ESM.xlsx-male_blood-Unnamed_625

Genes (6): ABI1, CLDN17, KDM4B, PLLP, UBE2W, ZBTB33
Column: 13293_2024_588_MOESM3_ESM.xlsx-male_blood-Unnamed_626

Genes (6): ACTR3, GHRL, IER3IP1, RAD54L2, WDR33, ZNF789
Column: 13293_2024_588_MOESM3_ESM.xlsx-male_blood-Unnamed_627

Genes (6): ACTR2, LRRC59, PGLYRP3, RAB3IP, TACO1, ZC3H4
Column: 13293_2024_588_MOESM3_ESM.xlsx-male_blood-Unnamed_628

Genes (6): BFAR, CANX, CR1L, NCAPD3, WASF2, YOD1
Column: 13293_2024_588_MOESM3_ESM.xlsx-male_blood-Unnamed_629

Genes (6): CD82, CLASP1, ETNK1, FAM13B, RTP3, STX6
Column: 13293_2024_588_MOESM3_ESM.xlsx-male_blood-Unnamed_630

Genes (6): C16orf78, CELF1, SIGMAR1, THUMPD1, TNFRSF12A, UBR4
Column: 13293_2024_588_MOESM3_ESM.xlsx-male_blood-Unnamed_631

Genes (6): BCKDK, CDC42EP5, LARP1, PLAA, TBC1D22B, THEM6
Column: 13293_2024_588_MOESM3_ESM.xlsx-male_blood-Unnamed_632

Genes (6): C19orf33, MACROD2, NUDCD3, PRPF40A, RTN3, SCARA3
Column: 13293_2024_588_MOESM3_ESM.xlsx-male_blood-Unnamed_633

Genes (6): CTDSPL2, EME2, HIF1AN, LANCL1, TARDBP, UNKL
Column: 13293_2024_588_MOESM3_ESM.xlsx-male_blood-Unnamed_634

Genes (6): BTN3A3, CBX6, MAP7D1, PDE4B, RAB14, UTS2R
Column: 13293_2024_588_MOESM3_ESM.xlsx-male_blood-Unnamed_635

Genes (6): CCDC88A, CYRIB, DLC1, MAP9, SLC39A14, SYCN
Column: 13293_2024_588_MOESM3_ESM.xlsx-male_blood-Unnamed_636

Genes (6): BASP1, ENAH, MLH3, OR52D1, SRRM2, YPEL5
Column: 13293_2024_588_MOESM3_ESM.xlsx-male_blood-Unnamed_637

Genes (6): ASB1, BDP1, CLCC1, PLXNB2, TUBGCP3, WDR54
Column: 13293_2024_588_MOESM3_ESM.xlsx-male_blood-Unnamed_638

Genes (6): HECA, MT-CO3, PRMT2IP, SEC24B, SLC35E2B, TSLIG3A
Column: 13293_2024_588_MOESM3_ESM.xlsx-male_blood-Unnamed_639

Genes (6): ARID4B, ECI2, FEM1C, KCNMB4, S100A4, ZNF680
Column: 13293_2024_588_MOESM3_ESM.xlsx-male_blood-Unnamed_640

Genes (6): C5orf15, DBNL, HAUS2, IL20RA, S100A6, SEC23B
Column: 13293_2024_588_MOESM3_ESM.xlsx-male_blood-Unnamed_641

Genes (6): BABAM1, C21orf91, CCDC160, CRTAP, LRP12, TULP4
Column: 13293_2024_588_MOESM3_ESM.xlsx-male_blood-Unnamed_642

Genes (6): AKIRIN1, DCUN1D1, IRS4, NUP107, RACGAP1, UNC13B
Column: 13293_2024_588_MOESM3_ESM.xlsx-male_blood-Unnamed_643

Genes (6): ANLN, FGF13, ITGA8, SEMA4D, SLC39A10, USP25
Column: 13293_2024_588_MOESM3_ESM.xlsx-male_blood-Unnamed_644

Genes (6): DDX17, GMPPB, NGLY1, NHSL1, PRDX4, PUS7
Column: 13293_2024_588_MOESM3_ESM.xlsx-male_blood-Unnamed_645

Paper: PMC10832236 (part 7 of 9)
